Source: Rummagene, which extracts columns of genes from supplementary tables. Genes are given as human symbols even where the study used another organism, and not in the table's order.

Genes (9): NAA25 NAA15 NAA10 NAA50 NAA20 NAA40 HYPK NAA80 NAA30
Column: cancers-12-02631.nxml--Gene
Caption: including kidney cancers (KIRC and KIRP), low-grade gliomas (LGG), liver cancer (LIHC), and PAAD (**Table 1**)  NAT transcripts significantly associated with patient survivalNAA10NAA20NAA30NAA40NAA50NAA80NAA15NAA25HYPK

Paper: PMC7565035
